Gene lists read by software from the paper's tables and supplementary files (Rummagene). Names were converted to human gene symbols, whatever the organism studied; row order is not kept.

Genes (19): AXL CCN2 CD14 CD34 CDC37 CTSB GAPDH HK2 IGF1R LMO3 MMP2 MYC NKX2-1 NKX2-5 PAX2 PRAME SMAD4 TGFB1 YAP1
Column: cells-09-00223.nxml--Gene
Caption: controlling the expression of TGFB1, CDH2 and FOXM1, and several other EMT-related genes. In **Table 1**  MZF1 target genes; their method of identification (ChIP: chromatin immunoprecipitation; EMSA: electrophoretic mobility shift assay), reference, function (the role of MZF1) and their involvement generally in EMT (yes, if involvement has been reported)AXLCD14CD34CDC37CDH2 (N-Cadherin)CK17CTGFCTSBGAPDHHK2IGFIRITGAM (CD11b)LMO3MMP2MtorMYB (c-myb)MYCNFKB1ANKX2-1NKX2-5NOVOOCT4PAX2PIK3R3 (p55PIK)PRAMEPRKCA (PKC alpha)SLC40A1 (FPN)SMAD4TGFB1TNFRSF10B (DR5)YAP1

Paper: PMC7016646
